Gene lists read by software from the paper's tables and supplementary files (Rummagene). Names were converted to human gene symbols, whatever the organism studied; row order is not kept.

Genes (7): SCD POLL NOLC1 SAR1A RAB10 LTBP1 CLIP4
Column: 13073_2017_Article_486.nxml--Gene
Caption: the two linkage regions. We identified eight candidate variants that passed all filters (Table **1**)  Variants in the linkage region after filteringRAB10CLIP4LTBP1SAR1ASCDPOLLPOLL; DPCDNOLC1

Paper: PMC5706401
